Paper: PMC6485516
Source: Rummagene, which extracts columns of genes from supplementary tables. Genes are given as human symbols even where the study used another organism, and not in the table's order.

Column: NIHMS60708-supplement-Supplementary_Table_1.xlsx-Sheet1-Gene_Symbol
Caption: 14 siRNAs that delayed mitotic exit targeted subunits of PP1 and PP2A-B56 (Fig.1a and **Supplementary Table.1**)
Genes (209): ALPP, PPP2CA, PON1, ILKAP, DUSP5, MTMR3, LCK, SYNJ1, MTMR1, TNS3, INPP5B, EPM2A, PTPMT1, CDC14B, PTPN23, PPP2CB, DLG1, SAG, EYA4, PTPRS, EYA3, PPP2R2B, INPPL1, BPNT1, DUSP14, PLPP3, PTP4A1, INPP5A, AKAP11, INPP5J, TPTE, PTPN5, ACYP1, PSPH, ENPP7, PTPRH, CTDSP1, PTPN1, ENPP1, ACP3, SBF1, PTPRO, DUSP21, PPM1G, PPME1, ENPP3, PPEF2, STYXL1, PTPRN, MTMR7, DUSP6, PPM1L, PHLPP1, PTPN12, ENPP5, DNAJC6, PTPRF, PPM1B, PPP3CB, PTPN11, PHPT1, TRIO, CTDP1, PTPRM, MTM1, PTPRC, PPP2R1B, FBP1, ZEB2, ACP6, PPP1CC, PPP2R5B, INPP5D, FHIT, PPP2R3A, PPP3CC, DUSP9, PFKFB1, SSH2, PFKFB2, PPP2R5D, CILP, PPP1R2, PPM1E, PTPN4, INPP4B, PTPN6, PDP2, PTPN21, PPP2R1A, ACYP2, PPP2R5E, PPP1R1B, PTEN, PFKFB4, PTPN13, PPM1A, PTPRN2, ALPI, DUSP23, ZNF367, PTPRT, PPM1F, PTPDC1, CTDSP2, DUSP22, PPP3CA, DUT, MTMR4, PPP6C, DUSP4, PTPRB, ANP32E, RNGTT, PPP1R3D, CDC14A, ACP4, PFKFB3, ALPG, CDC25A, ACP1, DUSP2, ACP5, PDP1, DAPP1, PPP1CA, HACD1, FBP2, OCRL, INPP4A, PPP2R2A, MINPP1, PTPN3, PTPRU, PTPRE, IMPA2, PTPN18, CDKN3, EYA2, PTPRD, PPP5C, CDC25C, ENPP6, INPP1, PPP1R1C, MTMR2, DUSP10, PPP1R11, PLPPR4, ALPL, STYX, INPP5E, SSH3, PTPN14, DLGAP5, PTPN9, IMPA1, SSH1, PPP1R3C, PPP4C, DUSP29, PTPRK, SYNJ2, DUSP19, RWDD2A, CDC25B, PPP1R7, PTP4A2, PON2, PPEF1, MTMR6, PPP3R1, DUSP1, MTMR8, PTPRJ, PTPRR, PLPP2, PPP1CB, PTPRA, PPP1R16B, PTPN2, DUSP18, CTDSPL2, DUSP3, PTPN7, CAMK2G, DUSP11, PPM1D, ENPP2, DUSP16, PTPA, DUSP12, DUSP8, PPP2R5A, IGBP1, ACP2, EYA1, PLPP1, DUSP15, PPP2R3B, FRMPD2, PPP1R8, DUSP7, ENPP4, PTP4A3, PTPRZ1, PMPCA, PTPN22, PTPRG
